Paper: PMC12219020
Gene lists read by software from the paper's tables and supplementary files (Rummagene). Names were converted to human gene symbols, whatever the organism studied; row order is not kept.

Column: 41598_2025_Article_5538.nxml-Table_2-Marker
Genes (10): DDR2, MMP1, MMP11, MMP12, MMP13, MMP14, MMP2, MMP3, MMP7, MMP9
